Paper: PMC4404360
Source: Rummagene, which extracts columns of genes from supplementary tables. Genes are given as human symbols even where the study used another organism, and not in the table's order.

Column: pone.0124069.s005.docx-0-Gene; pone.0124069.s003.docx-0-Gene
Caption: did neutral models (M1a and M7) for all the four TLR genes (S2 and **S3**)  Parameter estimates for PAML models used in detecting persistent positive selection in TLRs.(DOCX)  Click here for additional data file
Genes (6): TLR1, TLR2, TLR3, TLR6, TLR7, TLR8

Column: pone.0124069.pdf-0-TLR1
Genes (5): TLR2, TLR3, TLR6, TLR7, TLR8
